Paper: PMC11383847
Gene lists read by software from the paper's tables and supplementary files (Rummagene). Names were converted to human gene symbols, whatever the organism studied; row order is not kept.

Column: 10238_2024_1465_MOESM1_ESM.docx-0-APOBEC_famliy
Genes (11): AICDA, APOBEC1, APOBEC2, APOBEC3A, APOBEC3B, APOBEC3C, APOBEC3D, APOBEC3F, APOBEC3G, APOBEC3H, APOBEC4
